Gene lists read by software from the paper's tables and supplementary files (Rummagene). Names were converted to human gene symbols, whatever the organism studied; row order is not kept.

Genes (6): GATA2, IFNGR2, IKBKG, IRF8, NFKBIA, STAT1
Column: 10875_2021_Article_1116.nxml--Mutated_gene_mode_of_inheritance
Caption: A detailed description of transplant characteristics is summarized in Table **2**  Transplant detailsIRF8NoIFNGR2YesIFNGRaIKBKGGATA2STAT1NFKBIA

Genes (7): GATA2, IFNGR2, IKBKG, IRF8, NFKBIA, STAT1, YES1
Column: 10875_2021_Article_1116.nxml--Diagnosis
Caption: A detailed description of transplant characteristics is summarized in Table **2**  Transplant detailsIRF8NoIFNGR2YesIFNGRaIKBKGGATA2STAT1NFKBIA

Paper: PMC8604818
